Paper: PMC2666875
Gene lists read by software from the paper's tables and supplementary files (Rummagene). Names were converted to human gene symbols, whatever the organism studied; row order is not kept.

Column: CFG2009-549387.nxml--Name; CFG2009-549387.nxml--I1_group
Caption: formed a test group of 31 supposed imprinted genes related to nutrigenomics in humans (**Table 4**)  List of 31 genes from the test groupGFI1EFNA4HSPA6SHC1CYP1B1SIX3OTX1BCL2L11HOXD9PER2PPARGPOLR2HPITX2TLL1NDUFS4ITGB8CDK6PTPRN2GADD45GAKR1C2GATA3NRGNKLRF1KLRC3POU4F1F10JAG2SFRS2GATA6ELA2ZNF42
Genes (25): SMPD1, PLAGL1, ZNF215, PON1, MKRN3, KCNQ1, NDN, PRIM2, COPG2, CALCR, PHLDA2, IGF2, UBE3A, PPP1R9A, MEST, TP73, KCNK9, KLF14, SLC67A1, LRRTM1, MAGEL2, CPA4, NAP1L5, PEG10, NNAT

Column: CFG2009-549387.nxml--Gene
Genes (31): SRSF2, NRGN, OTX1, KLRF1, JAG2, PTPRN2, GATA6, GATA3, HSPA6, GFI1, POU4F1, PPARG, SIX3, NDUFS4, HOXD9, CDK6, MZF1, EFNA4, CYP1B1, POLR2H, PER2, TLL1, BCL2L11, PITX2, SHC1, AKR1C2, ITGB8, KLRC3, ELANE, GADD45G, F10
